Paper: PMC11139680 (part 3 of 5)
Source: Rummagene, which extracts columns of genes from supplementary tables. Genes are given as human symbols even where the study used another organism, and not in the table's order.

Column: bmb-57-5-232-supple3.xlsx-DEG_1W_up-Unnamed_1
Genes (2405): AARD AASS ABAT ABCA1 ABCA10 ABCA12 ABCA13 ABCA2 ABCA3 ABCA4 ABCA5 ABCA6 ABCA8 ABCA9 ABCB5 ABCC2 ABCC3 ABCC5 ABCD2 ABCD4 ABCG1 ABHD4 ABI3BP ABLIM1 ABLIM3 ABTB1 ABTB3 ACACB ACAD11 ACADL ACBD4 ACCS ACER2 ACKR1 ACKR2 ACKR3 ACOT4 ACOX2 ACSF2 ACSL1 ACSM5 ACSS1 ACSS3 ACTA2 ACVR1C ACVR2A ACVR2B ACYP2 ADAM17 ADAM22 ADAM32 ADAM33 ADAM8 ADAMTS10 ADAMTS13 ADAMTS18 ADAMTS2 ADAMTS5 ADAMTS7 ADAMTSL3 ADAMTSL4 ADAP1 ADARB1 ADCY1 ADCY10 ADCY8 ADGRB1 ADGRD1 ADGRF4 ADGRF5 ADGRG2 ADGRL1 ADGRV1 ADH1A ADH1B ADHFE1 ADM2 ADPRHL1 ADPRM ADRA1B ADRA2A ADRA2C ADSS1 AEBP1 AFAP1L1 AFAP1L2 AFF2 AGAP1 AGBL2 AGT AGTR1 AHDC1 AHNAK2 AICDA AIFM3 AJM1 AJUBA AK8 AK9 AKNA AKR1C2 ALDH1A2 ALDH1L1 ALDH1L2 ALDH3B1 ALDH6A1 ALDH8A1 ALOX15B ALOX5AP ALOXE3 ALPK1 ALX1 AMIGO1 AMT AMY1A AMY1C AMY2A AMY2B AMZ1 ANAPC16 ANGPT1 ANGPTL1 ANGPTL5 ANK2 ANKAR ANKDD1B ANKFN1 ANKRA2 ANKRD1 ANKRD10 ANKRD13B ANKRD24 ANKRD28 ANKRD29 ANKRD37 ANKRD44 ANKRD46 ANKRD6 ANKZF1 ANO3 ANTXR2 AOC2 AOC3 AOX1 AP3B2 APBB2 APCDD1 APOB APOD APOE APOL1 APOL2 APOL3 APOL6 APOOL AQP1 AR ARAP2 AREG ARHGAP26 ARHGAP8 ARHGAP9 ARHGEF10 ARHGEF2 ARHGEF33 ARHGEF35 ARHGEF37 ARHGEF6 ARID3C ARK2C ARL4D ARMC12 ARMC8 ARMH1 ARRDC1 ARRDC2 ARRDC4 ARSA ARSD ARSL ARVCF ASAH1 ASAP3 ASB13 ASCL2 ASIC3 ASIC4 ASIP ASNS ASPA ASPG ASPN ASPRV1 ASS1 ATF5 ATOSA ATP10D ATP1A2 ATP1B1 ATP6V1B1 ATP8A1 ATXN3 AVIL AZGP1 AZI2 B3GALT1 B3GALT2 B3GNT5 BAIAP2 BBC3 BBLN BBS12 BCAS3 BCAT1 BCDIN3D BCHE BCL2 BCL2L11 BCL6 BCO2 BEAN1 BEND7 BEST1 BEX2 BEX4 BGN BKGD BLTP3A BMAL1 BMF BMP2 BNIP3L BNIPL BRI3 BRICD5 BRWD1 BTBD16 BTBD8 BTG1 BTG2 BTN3A3 C10orf143 C12orf57 C12orf60 C12orf76 C15orf61 C15orf62 C16orf46 C16orf89 C17orf107 C17orf113 C19orf12 C19orf18 C1QL1 C1QTNF3 C1QTNF5 C1QTNF7 C1R C1RL C1S C1orf115 C1orf162 C20orf204 C2orf66 C2orf92 C3 C3orf18 C3orf62 C5AR1 C5AR2 C5orf46 C6 C6orf163 C7 C9orf50 CACFD1 CACNA1G CACNA1H CACNB2 CACNB4 CACNG8 CADM3 CALCOCO1 CALCOCO2 CALCRL CALML6 CAMK1D CAPN3 CAPS CAPS2 CARF CARMIL3 CASKIN1 CASP1 CASP5 CASTOR1 CATSPER3 CATSPERE CATSPERG CBFA2T2 CBLN3 CBS CBX7 CCDC102B CCDC106 CCDC120 CCDC126 CCDC127 CCDC13 CCDC144A CCDC146 CCDC154 CCDC159 CCDC170 CCDC171 CCDC180 CCDC183 CCDC191 CCDC192 CCDC3 CCDC30 CCDC40 CCDC68 CCDC69 CCDC81 CCDC9B CCL28 CCN4 CCN5 CCNA1 CCNB1IP1 CCND2 CCNG1 CCNG2 CCPG1 CCSER2 CCT6B CD163 CD163L1 CD1D CD200 CD24 CD302 CD72 CD83 CD99L2 CDADC1 CDC14B CDC42EP3 CDC50B CDH13 CDH2 CDH20 CDH26 CDH5 CDK19 CDK3 CDKL1 CDKL3 CDKL4 CDKN1A CDKN1C CDKN2B CDO1 CDYL2 CEBPA CEBPG CECR2 CEL CELF6 CELSR1 CELSR3 CEP126 CEP162 CEP19 CEP70 CERS4 CERS6 CERT1 CFAP157 CFAP44 CFAP53 CFAP57 CFAP70 CFAP96 CFD CFH CFHR1 CFHR3 CFLAR CHAC1 CHADL CHI3L2 CHKA CHPF CHRM5 CHRNA9 CHRNB1 CHRNE CHST1 CHST2 CIDEC CILP CILP2 CIMAP1B CIMAP3 CLCA2 CLCN4 CLCN6 CLCN7 CLDN15 CLEC18A CLEC18B CLEC2B CLEC2D CLEC4A CLGN CLHC1 CLIC2 CLIC3 CLIP3 CLIP4 CLK4 CLMN CLSTN2 CLTCL1 CMKLR1 CMKLR2 CMTM1 CMTM3 CMTM4 CMTM8 CNKSR1 CNNM2 CNTD1 CNTNAP4 COA5 COL10A1 COL11A1 COL12A1 COL14A1 COL15A1 COL16A1 COL21A1 COL25A1 COL28A1 COL4A4 COL4A5 COL5A1 COL6A3 COL8A1 COL8A2 COLGALT2 COLQ COMP CORIN CORO6 COX19 COXFA4L2 CPAMD8 CPB1 CPE CPEB1 CPEB3 CPLANE2 CPM CPNE7 CPO CPQ CPT1B CRACD CRACDL CRBN CREBL2 CREBRF CREG1 CRIP3 CRISPLD2 CRLF1 CRMP1 CRTC1 CRYAB CRYM CSAD CSRNP3 CST3 CSTA CTDSPL CTF1 CTH CTIF CTNNA3 CTNNB1 CTSD CTSF CTSH CTSK CUBN CX3CL1 CYB5D2 CYB5R5 CYBRD1 CYGB CYP19A1 CYP27A1 CYP27C1 CYP2E1 CYP2R1 CYP2U1 CYP4B1 CYP4F22 CYP4V2 CYP7B1 CYRIA CYSRT1 CYSTM1 DAAM2 DAPK1 DBT DCAF17 DCHS2 DCN DCST2 DCT DCUN1D3 DDB2 DDIT3 DDIT4 DDX52 DEAF1 DEGS2 DENND6B DEPP1 DEPTOR DGCR6 DGKI DHCR24 DHFR2 DHRS12 DHRSX DHX58 DIPK2A DIRAS2 DKK1 DKK2 DLEC1 DLG2 DLX5 DMD DMGDH DMKN DMPK DMRTA1 DNAAF11 DNAAF9 DNAH1 DNAH12 DNAI4 DNAJB9 DNAJC12 DNAJC22 DNAJC6 DNAL4 DNASE1 DNASE2 DOCK11 DOCK3 DOCK6 DOK6 DORIP1 DPEP1 DPP7 DPT DPY19L2 DPY19L4 DPYSL2 DPYSL4 DRAM1 DRAM2 DRAXIN DRC12 DRC3 DRC8 DRICH1 DTNA DTNB DTX4 DUSP1 DUSP19 DUSP22 DYNC2H1 DYSF DZANK1 EBF4 ECHDC2 ECI1 ECM2 ECT2L EDA EDA2R EDNRB EFCAB12 EFCAB5 EFCAB6 EFCC1 EFHD1 EFNA3 EFR3A EGR2 EIF1B EIF4E3 EIF4EBP3 ELAPOR1 ELAPOR2 ELF1 ELL3 ELMO1 ELN ENDOV ENKUR ENO3 ENPP4 ENPP5 EPAS1 EPB41L5 EPHA3 EPHA4 EPHB2 EPHB6 EPHX1 EPM2A EPPK1 EPS15 EPS8 EPYC ERICH2 ERMAP ERN1 ERRFI1 ERV3-1 ERVMER34-1 ESAM ESR1 ETNK2 EVA1C EVC2 EVI2A EVI2B EXD3 EYA1 EYA2 EYA4 EZH1 F2RL3 F8 FAAH FAAH2 FABP3 FADS3 FAIM FAIM2 FAM107A FAM107B FAM110B FAM120B FAM124A FAM13A FAM161B FAM167A FAM180A FAM184B FAM221A FAM222B FAM227A FAM228B FAM229A FAM241A FAM43A FAM43B FAM53A FAM78A FAM78B FAT3 FAT4 FAXDC2 FBLL1 FBLN1 FBLN2 FBLN5 FBN2 FBXL2 FBXL22 FBXL7 FBXO10 FBXO16 FBXO2 FBXO25 FBXO32 FBXO39 FBXO42 FBXO44 FBXW10B FCGBP FCGRT FGD4 FGF10 FGF11 FGF12 FGF14 FGF17 FGF22 FGF9 FGFR1 FGFR2 FHAD1 FHDC1 FHIT FIBIN FITM1 FKBP5 FKBP9 FLACC1 FLCN FLRT1 FMO2 FMO3 FMO4 FMO5 FMOD FN1 FN3K FNBP1L FOXD2 FOXD4 FOXD4L1 FOXL2NB FOXN3 FOXO1 FOXO3 FOXO4 FOXP2 FPR1 FPR2 FPR3 FRAS1 FRAT1 FREM1 FREY1 FRK FRMD7 FRY FSCN2 FST FSTL3 FTCD FTCDNL1 FTH1 FTL FYN FYRD1 FZD3 FZD4 FZD8 G0S2 GAA GAB3 GABARAPL1 GABRB3 GABRR2 GADD45A GADD45G GALNT13 GALNT15 GALNT16 GALNT3 GAREM1 GARIN1A GARIN1B GARNL3 GAS6 GAS7 GASK1A GATA3 GCC1 GCH1 GCHFR GCLC GCNA GCNT1 GCNT4 GDF15 GDF7 GDPD1 GDPD3 GDPGP1 GEM GGT1 GGT5 GID4 GIMAP2 GJA5 GJB2 GKAP1 GLB1 GLCCI1 GLDN GLI1 GLI4 GLIPR1L2 GLP2R GLUL GNA13 GNAL GNG7 GNRH1 GOLGA6L10 GOLGA6L4 GOLGA6L9 GOLGA8A GOLGA8B GOLGA8K GOLGA8M GOLGA8N GOLGA8O GOLGA8R GOLGA8S GOLGA8T GP1BB GPAM GPC4 GPCPD1 GPD1L GPLD1 GPM6B GPNMB GPR137B GPR146 GPR153 GPR155 GPR158 GPR17 GPR35 GPR63 GPRC5C GPT2 GPX3 GRAMD2A GRAMD4 GRB10 GREB1 GREB1L GRIA1 GRID1 GRIK2 GRIN2C GRIN3B GRK4 GRM1 GRM5 GRN GSAP GSC GSDMB GSN GSTM1 GSTM2 GTF2A1L GTF2IRD2 GTF2IRD2B GTPBP2 GUCA1B GVQW3 GYPE H2AC15 H2AC6 H2BC15 H2BC18 H3C6 H4C12 H4C16 H4C8 HAGHL HAPLN3 HAPLN4 HBP1 HCFC1R1 HCN2 HCRTR2 HDAC9 HEATR4 HECTD2 HECW1 HECW2 HELZ HERPUD1 HES4 HES6 HES7 HEXA HEXD HEY1 HEYL HIF3A HIP1R HIPK3 HIPK4 HMGB3 HNMT HOMER2 HOMEZ HOOK2 HOXB9 HOXC11 HOXC13 HOXC4 HP HPGD HPS5 HS1BP3 HS6ST1 HSD11B1 HSD11B1L HSD17B14 HSD17B6 HSF2BP HSF4 HSPA4L HSPB1 HSPG2 HTR2A HTR2B HTR7 HTRA1 HTRA4 HYKK ICA1 ICOSLG IDH1 IDUA IFI44L IFIH1 IFIT2 IFIT3 IFITM10 IFNGR1 IFRD1 IGDCC4 IGF1 IGF2 IGF2R IGFBP2 IGFBP3 IGFBP7 IGFN1 IGIP IGSF3 IL16 IL17D IL18 IL18R1 IL18RAP IL20RB IL21R IL33R IL6ST IMPG2 INAFM2 INAVA INCA1 ING4 INHA INHBB INHBE INMT INPP5B INPP5D INS-IGF2 INSIG2 INSR INSYN1 INSYN2A INTU IP6K3 IQCN IQUB IRAK1 IRAK3 IRF7 IRS2 IRX1 ISCU ISL2 ITGA1 ITGA10 ITGA11 ITGA9 ITGB2 ITGB5 ITGBL1 ITIH3 ITIH4 ITIH5 ITPKB ITPKC ITPR1 ITPRIPL2 IZUMO4 JADE2 JAG1 JAG2 JAK2 JAKMIP3 JAM2 JCHAIN JDP2 JHY JMY JPH2 JPH3 KANK4 KANSL1L KANTR KATNAL2 KBTBD3 KCNA1 KCNB1 KCNC3 KCND3 KCNE3 KCNG1 KCNIP2 KCNIP3 KCNJ3 KCNJ6 KCNJ9 KCNK15 KCNMB3 KCNMB4 KCNT2 KCP KCTD16 KCTD18 KDM4B KDM7A KDR KDSR KHDRBS3 KIAA0040 KIAA0232 KIAA0408 KIAA1614 KIAA1671 KIF13B KIF27 KIFC2 KLF12 KLF13 KLF15 KLF2 KLF8 KLHDC1 KLHDC7B KLHDC9 KLHL24 KLHL26 KLHL3 KLHL35 KLHL4 KLK4 KLKB1 KLRD1 KNDC1 KRABD2 KRABD5 KRCC1 KRT4 KRT5 L3MBTL1 LAMA2 LAMA3 LAMB1 LAMP3 LAT LBH LCA5 LCNL1 LDAF1 LDB3 LDHD LDLRAD3 LDLRAD4 LEF1 LENG8 LEP LEPROT LGALS3BP LGALS4 LGI4 LIG4 LIMCH1 LIMS2 LINGO1 LINGO2 LIPC LIX1 LMBRD1 LMCD1 LMF1 LMO2 LMO3 LMOD1 LNX1 LNX2 LONRF2 LPAR2 LPAR6 LPIN3 LPL LRATD1 LRATD2 LRIG3 LRP1 LRP1B LRP2 LRP2BP LRP4 LRRC24 LRRC37A3 LRRC43 LRRC4C LRRC56 LRRC66 LRRC69 LRRC75B LRRD1 LRRK2 LRRN2 LSAMP LSMEM1 LSP1 LTB4R LTBP3 LTC4S LURAP1L LUZP2 LVRN LY75-CD302 LYG1 LYNX1 LYNX1-SLURP2 LYPD5 LYRM9 LYST LZTS3 MAB21L3 MACROD2 MADCAM1 MAF MAFB MAGI2 MAMDC2 MAML3 MAMLD1 MAN1C1 MAN2B1 MAN2B2 MANBA MAOA MAOB MAP1LC3A MAP2 MAP2K5 MAP2K6 MAP3K12 MAP3K2 MAP3K5 MAP4K3 MAP6 MAPK11 MAPK8IP2 MARVELD3 MAST3 MAST4 MATN3 MBTD1 MCOLN3 MCTP1 MCTP2 MDFI MDGA1 MDM2 MECOM MED28 MEGF6 MEGF8 MEIS3 METRN METTL21C METTL25B MEX3B MFAP2 MFAP3L MFAP4 MFAP5 MFGE8 MFRP MGAT3 MGP MIA MIB2 MICOS10-NBL1 MID1IP1 MIEF2 MIMS2 MIOX MISP3 MITF MKNK2 MKX MLLT3 MME MMP13 MMP15 MMP17 MMP23B MMP3 MMP7 MMP8 MOB3B MOCOS MORN4 MOV10L1 MPLKIP MPST MPZL1 MR1 MRO MROH6 MROH8 MSANTD1 MSH4 MSMO1 MSR1 MSRB3 MST1 MSTN MT1E MT1F MT1G MT1M MT1X MT2A MT3 MTERF2 MTHFD2 MTHFR MTSS1 MTURN MUSK MXD1 MXD4 MXI1 MYCBP2 MYCBPAP MYH1 MYH13 MYH15 MYH3 MYH7B MYH8 MYLIP MYLK MYLK4 MYO15A MYO15B MYO16 MYO1D MYO1F MYO3B MYOM1 MYOM3 MYOZ1 MYPOP MZF1 N4BP2 N4BP2L1 N4BP2L2 NAGLU NALCN NANOS1 NANOS3 NAPSA NATD1 NBL1 NBPF11 NCOA7 NDRG2 NEB NEBL NECTIN4 NEFL NEIL1 NEK11 NEK5 NEURL2 NEXN NFIL3 NGFR NHLRC3 NHLRC4 NHSL2 NIBAN1 NIBAN3 NICN1 NID1 NINJ1 NINJ2 NIPAL2 NIPSNAP3B NKAIN2 NKD1 NME5 NOG NOP53 NOTCH3 NOVA2 NOX4 NOXA1 NPAS1 NPAS2 NPAS3 NPC1L1 NPFF NPIPA1 NPIPA5 NPIPA7 NPIPA8 NPIPA9 NPIPB13 NPIPB2 NPIPB6 NPIPB7 NPIPB8 NPIPB9 NPL NPM2 NPNT NPR1 NPTXR NPY1R NR1H3 NR2F1 NR3C2 NR6A1 NRCAM NRL NRXN3 NT5M NTN5 NTNG2 NTRK2 NTRK3 NUAK1 NUDT14 NUDT17 NUDT4 NUPR1 NUTM2A NUTM2D NXPH3 NXPH4 OCA2 OCEL1 ODAD1 OGN OGT OLAH OLFM1 OLFM2 OLR1 OMD OMG OPHN1 OPLAH OPN3 OPRL1 OR2A1 OR2A7 OR7A5 OR7C1 OR7D2 ORAI3 OS9 OSBPL10 OSBPL5 OSER1 OTUD1 OVCH1 OVCH2 OVGP1 P2RX6 P2RX7 P2RY12 P4HA2 PABPC5 PACS2 PAG1 PALM PAN2 PANK1 PANX2 PAPLN PAPPA2 PARD3B PARD6A PARP6 PATJ PAX8 PBXIP1 PCDH1 PCDH19 PCDH7 PCDH9 PCDHA1 PCDHA10 PCDHA11 PCDHA12 PCDHA13 PCDHA2 PCDHA3 PCDHA4 PCDHA5 PCDHA6 PCDHA7 PCDHA8 PCDHA9 PCDHAC1 PCDHAC2 PCDHB10 PCDHB11 PCDHB12 PCDHB13 PCDHB14 PCDHB15 PCDHB16 PCDHB2 PCDHB3 PCDHB4 PCDHB5 PCDHB6 PCDHB7 PCDHB8 PCDHB9 PCK2 PCMTD1 PCMTD2 PCNX2 PCSK4 PCSK5 PCSK6 PCSK9 PDE11A PDE4A PDE4C PDE4DIP PDE6A PDE8B PDGFD PDGFRB PDK4 PDPN PDZD4 PDZRN4 PEAK1 PEAK3 PER1 PEX11A PF4 PFKFB2 PFKFB4 PGAP4 PGBD4 PGBD5 PGM5 PGPEP1 PHGDH PHKA1 PHLDA3 PHLDB3 PHOSPHO2 PID1 PIERCE2 PIGT PIGV PIGZ PIK3C2B PIK3IP1 PIK3R1 PILRA PIP5KL1 PITPNM3 PITX2 PIWIL4 PJVK PKD1 PKP2 PLA2G4C PLA2G6 PLA2R1 PLAAT3 PLAAT4 PLAAT5 PLAC8L1 PLAC9 PLAG1 PLB1 PLBD2 PLCB1 PLCB4 PLCD3 PLCE1 PLCL1 PLD3 PLEKHA1 PLEKHA2 PLEKHA6 PLEKHA7 PLEKHF1 PLEKHG1 PLEKHH2 PLGLB1 PLGLB2 PLIN1 PLIN4 PLPP1 PLSCR4 PLXDC2 PLXNA2 PLXNA4 PLXNB1 PLXNC1 PM20D1 PM20D2 PMEPA1 PMP22 PNMA2 PNMA8A PNMA8B PNPLA7 PNRC1 PODN PODNL1 POLI POLM POLN POPDC2 POU2AF3 POU3F1 POU3F3 POU5F1B POU6F1 PPARGC1A PPEF1 PPIC PPIL6 PPL PPM1E PPM1H PPM1L PPM1M PPP1CB PPP1R12B PPP1R13L PPP1R14A PPP1R1C PPP1R3B PPP1R3C PPP1R3F PPP1R3G PPP2R2C PPP2R5A PRAM1 PRCD PRDM11 PRDM16 PRDM6 PRELP PREX2 PRG4 PRH1 PRICKLE4 PRKAB2 PRKG1 PRKG2 PRKN PRL PRNP PRODH PROK1 PROM2 PROS1 PROSER2 PROX1 PRR15 PRRG1 PRRG4 PRSS23 PRSS27 PRUNE1 PRUNE2 PRX PSAP PSAT1 PSD PSORS1C1 PSPH PSPN PTCH2 PTCHD4 PTER PTGDS PTGER2 PTGER4 PTGFR PTGS1 PTH1R PTK2B PTPDC1 PTPRCAP PTPRG PTPRM PTPRO PTPRU PTX3 PURG PWWP2B PXDN PXK QRICH2 RAB11FIP1 RAB29 RAB31 RAB33A RAB39B RAB40A RAB4B RAB9B RABL2A RABL2B RAD52 RAG1 RAI2 RALGPS1 RAMP1 RANBP17 RANBP3L RAP1GAP RAPGEF5 RAPSN RARRES2 RASA4B RASD1 RASGEF1A RASGRF2 RASGRP2 RASL10B RASL11A RASL11B RASSF2 RASSF4 RBCK1 RBP1 RCBTB2 RCOR2 RCVRN RDH10 RDH5 REEP6 RENBP REPS2 RERG RESF1 RETREG1 RFTN2 RGCC RGL2 RGMA RGS11 RGS7 RHBDL1 RHOH RHOQ RHOU RHOV RIMOC1 RIMS3 RIMS4 RIPOR2 RIPOR3 RMDN2 RMND5A RNASE4 RNF103 RNF13 RNF130 RNF144B RNF146 RNF150 RNF157 RNF175 RNF187 RNF208 RNF217 RNF227 RNF32 RNF41 RNF44 RNPC3 ROR2 RORA ROS1 RPS19 RPS27 RPS6KA2 RRAGB RRAGC RRAGD RRAS RSPH3 RSPO1 RSPO3 RSRP1 RTL5 RTN2 RTN4RL2 RUFY3 RXFP1 RYBP SAA1 SAA2 SAA2-SAA4 SALL1 SALL4 SAMD9L SAMHD1 SAMTOR SAP30L SAT1 SATB1 SAXO2 SAXO4 SC5D SCARA5 SCD SCD5 SCG2 SCGB2B2 SCN2A SCN3B SCN7A SCN9A SCNN1A SCNN1D SCPEP1 SCRG1 SCUBE2 SCX SDCBP2 SDK1 SEC14L2 SEC31B SEL1L SELENOP SEMA3E SEMA6A SEMA6D SEPHS2 SEPSECS SEPTIN11 SEPTIN3 SEPTIN4 SEPTIN5 SERAC1 SERINC1 SERINC2 SERPINA1 SERPINA3 SERPINA5 SERPINF1 SERPINF2 SERPING1 SESN1 SESN2 SESN3 SETBP1 SETDB2 SETMAR SEZ6L2 SFRP2 SFT2D2 SGCG SGK2 SH2B2 SH2D6 SH3BGR SH3BGRL SH3BGRL2 SH3D19 SH3PXD2A SH3PXD2B SH3RF3 SH3YL1 SHBG SHF SHISA2 SHISA4 SHISA9 SIAH1 SIAH2 SIK1 SIPA1L2 SIRT4 SKOR1 SLC13A3 SLC13A4 SLC13A5 SLC14A2 SLC15A2 SLC15A5 SLC16A12 SLC17A7 SLC19A2 SLC1A4 SLC1A5 SLC22A14 SLC22A15 SLC22A3 SLC22A5 SLC23A3 SLC25A18 SLC25A23 SLC25A27 SLC25A29 SLC25A34 SLC25A36 SLC25A37 SLC25A41 SLC26A1 SLC26A2 SLC26A6 SLC26A7 SLC27A3 SLC27A6 SLC29A3 SLC29A4 SLC2A12 SLC30A4 SLC35A1 SLC35E2B SLC37A1 SLC38A1 SLC38A4 SLC38A9 SLC3A2 SLC40A1 SLC44A1 SLC44A3 SLC46A3 SLC48A1 SLC4A11 SLC60A2 SLC66A3 SLC67A1 SLC6A16 SLC6A8 SLC6A9 SLC7A11 SLC7A2 SLC7A5 SLC7A7 SLC7A8 SLC8B1 SLC9A1 SLC9A9 SLC9B1 SLCO4C1 SLFN5 SLFNL1 SLITRK1 SLITRK4 SLPI SMARCD2 SMARCD3 SMC6 SMCO3 SMIM10L2B SMIM11 SMIM14 SMIM17 SMIM38 SMOC1 SMOC2 SMPDL3A SNCAIP SNN SNX32 SNX33 SORBS2 SORCS2 SORT1 SOWAHD SOX13 SOX4 SOX5 SOX8 SP9 SPACA9 SPARC SPARCL1 SPART SPATA17 SPATA18 SPATA25 SPATA6 SPATA6L SPATA7 SPATA9 SPDYA SPEF2 SPIN3 SPINT2 SPMIP1 SPMIP4 SPOCK2 SPON1 SPON2 SPRY1 SPRY3 SPSB3 SPTA1 SPX SQSTM1 SREBF1 SRPX SRPX2 SRRM3 SSBP2 SSC5D SSH2 SSH3 SSPN ST3GAL5 ST6GAL1 ST6GALNAC3 ST6GALNAC5 ST8SIA4 ST8SIA5 STARD9 STAT2 STAT5A STC2 STIM1 STK32A STK32C STK38 STKLD1 STMN2 STON1 STON1-GTF2A1L STON2 STUM STX3 STX7 SUGCT SULF2 SULT1A3 SULT1A4 SULT1B1 SUSD2 SVEP1 SWT1 SYBU SYCP3 SYDE2 SYNDIG1 SYNE1 SYNE3 SYNE4 SYNGR1 SYNPO2 SYPL2 SYT12 SYT15 SYT17 SYT3 SYT7 SYT8 SYTL1 TACR2 TACSTD2 TAFA2 TAL1 TAMALIN TAPBPL TAS2R3 TAS2R4 TAS2R5 TBC1D16 TBC1D30 TBC1D3D TBC1D3E TBC1D3K TBC1D3L TBC1D8 TBKBP1 TBX15 TBX19 TBX6 TCAF2 TCAP TCEA1 TCEA2 TCEAL1 TCEAL4 TCEANC TCF7L2 TCN2 TCP10L TCP11L2 TCTN1 TDRD6 TDRP TENM1 TENM4 TESK2 TET3 TF TFAP2E TFDP2 TG TGFBR2 TGM1 TGM5 THAP8 THBS3 THNSL1 THNSL2 THRB THTPA TIGD7 TIMP2 TIMP4 TIPE3 TK2 TLCD4 TLE2 TLL2 TLR1 TLR3 TLR4 TLR9 TM6SF1 TM6SF2 TM7SF2 TMC2 TMEM102 TMEM116 TMEM117 TMEM119 TMEM132B TMEM132E TMEM140 TMEM144 TMEM150A TMEM150C TMEM164 TMEM169 TMEM170B TMEM176B TMEM178A TMEM190 TMEM192 TMEM225B TMEM229B TMEM232 TMEM236 TMEM253 TMEM255B TMEM267 TMEM268 TMEM37 TMEM38A TMEM42 TMEM47 TMEM59L TMEM63C TMEM79 TMEM81 TMEM86A TMEM8B TMEM91 TMOD4 TMT1A TMTC1 TNFRSF14 TNFSF13B TNFSF4 TNNC2 TNNI3K TNNT3 TNRC6C TNS2 TNS3 TOGARAM2 TP53INP1 TPD52L1 TPH1 TPP1 TPRG1 TPRG1L TPT1 TRABD2B TRAF1 TRANK1 TRAPPC6A TRIB3 TRIL TRIM29 TRIM38 TRIM56 TRIM66 TRIM71 TRIM73 TRIM74 TRMT9B TRNP1 TRPC6 TRPV1 TSC22D1 TSC22D3 TSGA10 TSLP TSNARE1 TSNAXIP1 TSPAN1 TSPAN10 TSPAN11 TSPAN12 TSPAN15 TSPAN18 TSSK3 TSSK6 TTC14 TTC17 TTC21A TTC39B TTLL1 TTLL11 TTLL13 TTLL3 TTLL9 TTPAL TUBA8 TUBE1 TXNIP TYMP UAP1L1 UBAP1L UBN2 UBQLNL UBXN2B UCN UCP3 ULBP1 ULK1 UNC13D UNC5B UNC5CL USP44 USP49 USP50 USP53 UST UTS2B VEGFB VGLL4 VIT VLDLR VMAC VMO1 VN1R1 VPS13A VPS13C VPS37D VSTM2L VTN VXN WARS1 WASF3 WBP1L WBP2NL WDR19 WDR81 WDR93 WDR97 WDSUB1 WFIKKN1 WHRN WNT11 WSCD2 WTIP WWOX XAF1 XCL2 XG XPNPEP2 XPOT YIPF4 YJEFN3 YPEL1 YPEL2 YPEL3 YPEL4 YPEL5 ZBED3 ZBED8 ZBTB16 ZBTB20 ZBTB25 ZBTB26 ZBTB3 ZBTB34 ZBTB37 ZBTB44 ZBTB46 ZBTB48 ZC3H12B ZC3H12C ZC3H6 ZC3HAV1L ZCCHC18 ZCCHC24 ZCWPW1 ZCWPW2 ZDBF2 ZDHHC1 ZDHHC11 ZFHX2 ZFP14 ZFP2 ZFP28 ZFP3 ZFP36L2 ZFP41 ZFP62 ZFP90 ZFP92 ZFTRAF1 ZFYVE1 ZFYVE28 ZGLP1 ZHX2 ZIC1 ZIC4 ZKSCAN1 ZMAT1 ZMAT3 ZMYM2 ZMYND12 ZNF10 ZNF117 ZNF132 ZNF135 ZNF136 ZNF154 ZNF177 ZNF181 ZNF19 ZNF208 ZNF214 ZNF219 ZNF221 ZNF224 ZNF233 ZNF234 ZNF235 ZNF248 ZNF25 ZNF251 ZNF253 ZNF260 ZNF277 ZNF284 ZNF285 ZNF302 ZNF319 ZNF32 ZNF320 ZNF322 ZNF333 ZNF334 ZNF337 ZNF345 ZNF354A ZNF358 ZNF37A ZNF382 ZNF383 ZNF385B ZNF391 ZNF395 ZNF396 ZNF397 ZNF404 ZNF415 ZNF418 ZNF419 ZNF420 ZNF425 ZNF429 ZNF438 ZNF439 ZNF449 ZNF454 ZNF460 ZNF470 ZNF471 ZNF490 ZNF491 ZNF493 ZNF497 ZNF501 ZNF514 ZNF517 ZNF521 ZNF524 ZNF528 ZNF540 ZNF543 ZNF546 ZNF554 ZNF555 ZNF559-ZNF177 ZNF564 ZNF566 ZNF570 ZNF571 ZNF573 ZNF575 ZNF577 ZNF578 ZNF582 ZNF583 ZNF585A ZNF585B ZNF589 ZNF594 ZNF605 ZNF606 ZNF607 ZNF608 ZNF610 ZNF626 ZNF641 ZNF658 ZNF665 ZNF667 ZNF674 ZNF677 ZNF688 ZNF69 ZNF691 ZNF704 ZNF709 ZNF711 ZNF713 ZNF717 ZNF737 ZNF763 ZNF770 ZNF773 ZNF774 ZNF775 ZNF780B ZNF783 ZNF785 ZNF790 ZNF793 ZNF808 ZNF81 ZNF83 ZNF835 ZNF836 ZNF84 ZNF843 ZNF844 ZNF846 ZNF852 ZNF853 ZNF862 ZNF879 ZNF891 ZNF91 ZSCAN18 ZSWIM3

Column: bmb-57-5-232-supple3.xlsx-DEG_1W_down-ID
Genes (1829): AADAC ABCC4 ABCC9 ABCE1 ABCG2 ABHD11 ABHD17C ABI3 ABL2 ACAA2 ACAN ACBD7 ACKR4 ACOT11 ACOT7 ACP3 ACSL4 ACTB ACTBL2 ACTG1 ACTL8 ACTN4 ADA2 ADAM12 ADAM19 ADAMTS12 ADAMTS14 ADAMTS15 ADAMTS16 ADAMTS3 ADAMTS4 ADAMTS6 ADAMTSL1 ADCY4 ADD2 ADGRB2 ADGRE5 ADGRG1 ADGRG6 ADGRL4 ADH6 ADIRF ADISSP ADM ADORA1 ADORA2B ADTRP AFF3 AFG2A AGMAT AGPAT5 AHI1 AHRR AIG1 AIM2 AJAP1 AK5 ALDH1A3 ALDH1B1 ALPL ALYREF AMD1 AMPD2 AMPD3 AMPH ANAPC15 ANGPT2 ANGPTL4 ANK3 ANKEF1 ANKRD13A ANKRD2 ANKRD30B ANLN ANP32E ANXA10 AP1B1 AP1S3 APCDD1L APLN APOBEC3G APOC1 APOO AQP3 ARAP3 ARHGAP11A ARHGAP11B ARHGAP18 ARHGAP19 ARHGAP22 ARHGAP33 ARHGAP42 ARHGAP44 ARHGDIB ARHGEF39 ARL6IP1 ARL9 ARMCX4 ARNT2 ARRB2 ARSI ARSJ ASB1 ASB9 ASF1B ASL ASPH ASPHD1 ASPM ATAD2 ATAD3A ATAD3B ATAD3C ATAD5 ATF3 ATIC ATP2A2 ATP2B4 ATP5F1A ATP5F1B ATP5IF1 ATP5MC1 ATP5MC3 ATP8B1 ATP8B4 AUNIP AURKA AURKAIP1 AURKB AXIN2 AXL B4GALNT4 B9D2 BAALC BAG2 BAIAP2L1 BAIAP2L2 BANF1 BARD1 BASP1 BATF3 BCCIP BCL2L12 BCL3 BDKRB1 BDKRB2 BDNF BEND3 BEX1 BHLHA15 BIRC5 BLM BMAL2 BMP4 BMPER BMS1 BOC BOLA2B BOLA3 BOP1 BORA BRCA1 BRCA2 BRIP1 BRIX1 BST1 BTG3 BUB1 BUB1B BYSL BZW2 C10orf90 C11orf87 C11orf91 C12orf56 C12orf75 C13orf46 C18orf54 C1QBP C1QTNF1 C1QTNF2 C3orf52 C3orf70 C4orf46 CA12 CA2 CACNA2D3 CACYBP CALB2 CALHM6 CALM3 CALR CAMK1 CAMK2A CAMK4 CAMKK1 CAND2 CAPG CARD10 CARD11 CASS4 CATSPERT CAVIN1 CBR1 CBR3 CBX1 CBX5 CCBE1 CCDC134 CCDC137 CCDC15 CCDC150 CCDC18 CCDC190 CCDC34 CCDC85B CCDC85C CCDC86 CCDC88A CCIN CCL11 CCL2 CCL26 CCL7 CCNA2 CCNB1 CCNB2 CCNE1 CCNE2 CCNF CCR10 CCT2 CCT3 CCT4 CCT5 CCT6A CCT7 CCT8 CD274 CD320 CD36 CD44 CD59 CD68 CD70 CD74 CD9 CDA CDC20 CDC25A CDC25B CDC25C CDC42EP2 CDC42EP4 CDC45 CDC6 CDC7 CDCA2 CDCA3 CDCA4 CDCA5 CDCA7 CDCA7L CDCA8 CDCP1 CDH1 CDH18 CDH24 CDH6 CDHR3 CDK1 CDK15 CDK2 CDK5R1 CDK7 CDKN2C CDKN3 CDS1 CDT1 CEMIP CEMIP2 CEND1 CENPA CENPE CENPF CENPH CENPI CENPK CENPL CENPM CENPO CENPP CENPQ CENPU CENPV CENPW CENPX CEP128 CEP170 CEP55 CEP72 CFAP119 CFAP20DC CFAP299 CFAP54 CFI CFL1 CGAS CGB3 CGB8 CH25H CHAC2 CHAF1A CHAF1B CHEK1 CHI3L1 CHN1 CHRNA5 CHST11 CHST15 CHST6 CHST8 CHSY1 CHTF18 CIART CIDEB CIP2A CISH CIT CITED4 CKAP2 CKAP2L CKAP4 CKMT2 CKS1B CKS2 CLCF1 CLDN11 CLDN14 CLDN7 CLEC14A CLEC20A CLN6 CLPB CLPP CLSPN CLUH CNKSR2 CNTF CNTNAP1 COCH COL13A1 COL27A1 COLEC10 COLEC12 COPS6 COQ2 COQ3 CORO1A CORO1C CORO2A COTL1 COX17 COX8A CPA4 CPAP CPT1A CPT1C CPXM1 CPZ CRABP2 CRACR2A CRACR2B CREB5 CREG2 CRELD2 CRIP1 CS CSDC2 CSE1L CSGALNACT1 CSMD2 CSPG4 CSRNP1 CSTF2 CTNNAL1 CTPS1 CTSC CTSL CTU2 CUTA CXCL1 CXCL12 CXCL3 CXCL5 CXCL6 CXCL8 CYB561 CYC1 CYCS CYP26B1 CYP27B1 CYP2S1 CYP3A5 DACT3 DARS2 DAW1 DAZAP1 DBF4 DBF4B DBNDD1 DCBLD2 DCHS1 DCK DCLRE1B DCTPP1 DDIAS DDIT4L DDN DDX10 DDX11 DDX21 DDX39A DDX54 DEK DENND2A DEPDC1 DEPDC1B DEPDC7 DHFR DHODH DHRS9 DHX15 DHX57 DHX9 DIAPH3 DIRAS3 DKC1 DLAT DLG5 DLGAP1 DLGAP5 DMC1 DMRT2 DNA2 DNAAF5 DNAH2 DNAJC9 DNASE1L3 DNER DNMT1 DNMT3B DOCK10 DOCK2 DOCK4 DOHH DOK1 DOK5 DONSON DOP1B DOT1L DPF1 DPH2 DPP4 DPYSL3 DRAP1 DRP2 DSG2 DSN1 DTL DTYMK DUS2 DUSP4 DUSP6 DUSP7 DYNC2I2 DYNLT5 DZIP1L E2F1 E2F2 E2F7 E2F8 EAF2 EBF2 EBNA1BP2 ECI2 ECM1 ECSCR ECT2 EDARADD EEF1E1 EEF2KMT EFEMP1 EFHD2 EFNB2 EFR3B EFTUD2 EGF EGFLAM EGR1 EHD4 EIF2B2 EIF2B3 EIF3B EIF4A1 EIF4A3 EIF4E EIF4G1 EIF5A EIF5A2 EIF5AL1 EIF6 ELAC2 ELFN1 ELFN2 ELOVL2 ELOVL4 ELOVL6 EMB EMC9 EME1 EMILIN1 EMP2 ENDOU ENG ENO1 ENPP1 ENPP2 EPB41L4B EPHA5 EPHB1 EPOR ERCC2 ERCC6L ERMN ESCO2 ESM1 ESPL1 ETFB ETS1 ETS2 ETV1 ETV4 EVA1A EXO1 EXOSC2 EXOSC4 EXOSC9 EXT1 EZH2 F2RL1 F2RL2 FABP5 FAM111B FAM20A FAM20C FAM216A FAM222A FAM81A FANCA FANCB FANCD2 FANCG FANCI FANCM FAR2 FARSA FARSB FAS FASTKD4 FBL FBLN7 FBXL5 FBXO43 FBXO5 FCMR FCRLA FCRLB FDXACB1 FEN1 FERMT1 FGF1 FGF16 FGF5 FGL2 FH FHL2 FHOD3 FIBCD1 FIGNL1 FILIP1L FIRRM FKBP11 FLNB FLNC FLRT3 FLT1 FMN1 FMN2 FMO1 FN3KRP FNDC5 FOLR3 FOSL1 FOSL2 FOXC2 FOXL1 FOXM1 FOXP1 FRG1 FRMD4A FRMD4B FRMD5 FRMD6 FRMPD1 FRMPD3 FSD1 FUBP1 FUOM FURIN FUS FXYD5 FZD7 GABBR2 GABPB1 GABRA3 GABRE GADD45GIP1 GAL GALE GALK1 GALNT12 GALNT2 GALNT5 GALNT6 GALNT8 GAP43 GAPDH GAR1 GAS2L3 GATA2 GDF11 GDF5 GDNF GFAP GFPT2 GFUS GGH GGN GINS1 GINS2 GINS3 GINS4 GJC1 GK GLA GLIPR1 GLYATL1 GLYATL2 GLYCTK GMNN GMPPB GMPR GNGT2 GNL2 GOT2 GPAT2 GPAT3 GPATCH4 GPD2 GPI GPR162 GPR183 GPR19 GPR3 GPR68 GPR78 GPRC5A GPRC5B GPRIN1 GRAMD1B GREM1 GREM2 GRHL1 GRIP2 GRK6 GRPEL1 GRPR GRWD1 GSDMC GSTCD GSTM5 GSTO2 GTPBP4 GTSE1 GUCY1B1 H2AC20 H2AX H2AZ1 H2BC8 H3-3B H3-5 H3C10 H3C3 H3C8 HARS1 HAS1 HAS2 HASPIN HAT1 HAUS1 HAUS5 HAUS6 HAUS8 HBEGF HCAR1 HDAC1 HEG1 HELLS HERC3 HES1 HGF HGH1 HHIP HIC1 HIF1A HIVEP2 HIVEP3 HJURP HK1 HMBS HMGA1 HMGA2 HMGB1 HMGB2 HMGN2 HMMR HMOX1 HNRNPA1 HNRNPA1L3 HNRNPA2B1 HNRNPAB HNRNPC HNRNPD HNRNPF HNRNPL HNRNPM HNRNPR HOXB2 HOXB8 HOXD1 HPDL HPRT1 HPSE HRH1 HROB HS3ST3A1 HSD3B7 HSDL2 HSH2D HSP90AA1 HSP90AB1 HSP90B1 HSPA6 HSPA8 HSPB6 HSPB7 HSPD1 HSPE1 HSPE1-MOB4 HTR1F HTRA3 HYAL2 HYI HYLS1 ICAM1 ICAM2 ID1 ID3 IDH2 IDH3A IER2 IER3 IFFO2 IFI27L1 IFI30 IFRD2 IGFBP5 IGFBP6 IKBKE IL12A IL13RA2 IL1B IL1R1 IL1R2 IL1RN IL33 IL4I1 IL6 IL7R ILF2 ILF3 IMP4 INCENP INHBA INO80C INSYN2B IPO4 IQCJ-SCHIP1 IQGAP3 IRAK2 IRS1 ITGA2 ITGA3 ITGA4 ITGA6 ITGB1BP2 ITGB3 ITGB3BP ITGB8 ITPRIP ITPRIPL1 JARID2 JMJD4 JPT1 JPT2 JUNB KANK1 KBTBD8 KCNA6 KCNAB3 KCND2 KCNJ15 KCNJ8 KCNQ3 KCNQ5 KCNS2 KCTD10 KCTD14 KDM4D KHDRBS1 KIAA1549L KIAA2012 KIF11 KIF14 KIF15 KIF18A KIF18B KIF20A KIF20B KIF21B KIF22 KIF23 KIF24 KIF2C KIF4A KIF4B KIF5A KIFC1 KIRREL3 KITLG KLF10 KLF16 KLF17 KLF5 KLHL13 KNL1 KNSTRN KNTC1 KPNA2 KPNB1 KRABD1 KRT15 KRT18 KRT19 KRT8 KRT80 KRT81 KY LAG3 LAMA4 LAMA5 LAMB3 LAMC2 LAPTM4B LAPTM5 LAYN LCTL LDB2 LDHA LDHB LDOC1 LETM2 LGALS1 LGI2 LGR4 LIF LIG1 LIMA1 LIN9 LMNA LMNB1 LMNB2 LOC102723475 LOC102724159 LOC102724594 LOC128125817 LOXL3 LOXL4 LPCAT2 LPCAT4 LPXN LRCH2 LRIG1 LRP8 LRR1 LRRC15 LRRC32 LRRC59 LRRC71 LRRC8C LRRC8E LRRN4 LRRTM2 LRWD1 LSM3 LSM4 LSR LTV1 LXN LY6K LYAR LYPD1 LZTS1 MAD2L1 MAD2L2 MAFF MAGED1 MALL MAMSTR MANF MAP2K3 MAP3K20 MAPK13 MAPRE2 MARCHF3 MARCKSL1 MASP1 MASTL MATN2 MBOAT1 MBOAT2 MCM10 MCM2 MCM3 MCM4 MCM5 MCM6 MCM7 MCM8 MCUB MEAK7 MEDAG MEI1 MELK MEOX2 MEST MET METTL1 MFSD2A MGARP MGAT5 MGLL MID1 MIDN MIS18A MKI67 MLKL MLLT11 MMP1 MMP12 MMP16 MMP24 MMRN2 MMS22L MND1 MNS1 MOK MOV10 MOXD1 MPP1 MPP3 MPP4 MPZL3 MRGPRF MRPL12 MRPL14 MRPL17 MRPL23 MRPL24 MRPL27 MRPL28 MRPL37 MRPL52 MRPL53 MRPS12 MRPS34 MRPS7 MRTO4 MSH2 MSH6 MT1A MTBP MTFP1 MTFR2 MTHFD1 MTMR2 MVP MX2 MYB MYBBP1A MYBL1 MYBL2 MYBPH MYCBP MYDGF MYEOV MYO10 MYO7B MYOCD MYPN MZT1 NAA15 NACC1 NAMPT NANS NAP1L5 NASP NAV1 NCALD NCAM2 NCAPD2 NCAPD3 NCAPG NCAPG2 NCAPH NCAPH2 NCEH1 NCLN NCS1 NDC1 NDC80 NDNF NDRG4 NDUFA7 NDUFAF3 NDUFB3 NEFH NEFM NEIL3 NEK2 NEK7 NES NET1 NETO2 NEURL1B NF2 NFASC NFATC2 NFE2 NGF NHP2 NHS NHSL3 NIBAN2 NID2 NIP7 NIPAL4 NIPSNAP1 NME1 NNAT NOC2L NOC4L NOCT NOL6 NOLC1 NOP16 NOP2 NOP56 NOP58 NOS3 NOTCH1 NOVA1 NPM1 NPTX1 NQO1 NR1D1 NR1D2 NR2C2AP NR4A1 NR4A3 NRAS NREP NRG1 NRGN NRIP3 NRK NRP1 NRXN2 NSD2 NT5DC3 NT5E NTF3 NTN1 NTNG1 NTSR1 NUAK2 NUCLEOLIN NUDC NUDT1 NUDT15 NUF2 NUP107 NUP153 NUP155 NUP160 NUP188 NUP205 NUP35 NUP37 NUP58 NUP62 NUP85 NUP88 NUP93 NUSAP1 NYNRIN OAF OAS2 OAS3 OCIAD2 ODAD2 ODAPH ODC1 ODF2 OGDH OIP5 OLFML1 OPCML ORC1 ORC6 ORMDL2 OSBP2 OSR1 OVOL2 OXTR P2RY6 P3H2 P3H3 PA2G4 PACSIN3 PAFAH1B3 PAICS PAK1 PAK3 PAK4 PAMR1 PAQR4 PAQR5 PARP1 PARP2 PARPBP PASK PBK PCLAF PCNA PCOLCE2 PCSK7 PDAP1 PDE4B PDE4D PDE7B PDIA4 PDLIM3 PDSS1 PDXP PEAR1 PECAM1 PEG10 PENK PER3 PES1 PF4V1 PFAS PFDN2 PFKP PFN1 PGAM1 PGAM4 PGAM5 PGF PGM2 PGRMC1 PHB1 PHF19 PHLDA1 PHLDB2 PHYHIP PI4K2B PIANP PIF1 PIK3R5 PIK3R6 PIM1 PIMREG PINLYP PINX1 PITRM1 PKIA PKM PKMYT1 PKN3 PKNOX2 PKP3 PLA2G4A PLAT PLAU PLAUR PLCB2 PLCD4 PLCXD1 PLCXD2 PLEK2 PLEKHG3 PLEKHG4 PLEKHG4B PLEKHN1 PLEKHO1 PLIN3 PLK1 PLK2 PLK4 PLP1 PLP2 PLPP3 PLS1 PLXDC1 PMPCA PNP POC1A PODXL POGLUT3 POLA1 POLA2 POLD1 POLD2 POLD3 POLE POLE2 POLE3 POLQ POLR1E POLR1G POLR2L POLR3G POLR3K POP1 POP7 PPAT PPFIBP1 PPIA PPIF PPIH PPIL1 PPM1G PPM1J PPP2R1B PPP2R3A PPRC1 PPT1 PRAG1 PRC1 PRDM1 PRDX1 PRELID1 PRELID2 PRIM1 PRIM2 PRKAA2 PRKAR1B PRKAR2B PRKCH PRLR PRMT1 PRMT5 PROCR PRPF4 PRPS1 PRPS2 PRR11 PRR19 PRR5L PRRX1 PRSS3 PRTFDC1 PSD4 PSG4 PSG5 PSG9 PSMB2 PSMB6 PSMC3 PSMC3IP PSMD1 PSMD11 PSMD2 PSMD3 PSME2 PSME4 PSRC1 PTBP1 PTGES PTGIR PTGIS PTGS2 PTHLH PTMA PTPN22 PTPRF PTPRN2 PTPRQ PTRH1 PTTG1 PUDP PUM3 PWP1 PWP2 PYCR3 PYGL QTGAL RAB27A RAB27B RAB38 RAB3B RAB7B RAC2 RACGAP1 RAD18 RAD51 RAD51AP1 RAD54B RAD54L RAET1E RAET1G RALGPS2 RAN RANBP1 RANGAP1 RAP1GAP2 RARB RARRES1 RARS1 RASA3 RASEF RASGRP1 RASIP1 RASSF1 RBBP7 RBKS RBL1 RBM12 RBM14 RBM24 RBM3 RBM47 RBMX RBP4 RBPMS2 RCAN1 RCAN2 RECQL4 REEP2 REEP4 RELB RELN RELT REXO5 RFC2 RFC3 RFC4 RFC5 RFWD3 RFX8 RGMB RGS16 RGS4 RHBDF2 RHBDL2 RIBC2 RIN1 RIN3 RIPK3 RMI2 RNASEH2A RNF152 ROBO4 RPA1 RPA2 RPA3 RPL22L1 RPL26L1 RPL39L RPS26 RPS6KA1 RPS6KA4 RPS6KL1 RRAD RRBP1 RRM1 RRM2 RRP12 RRP7A RRS1 RTEL1 RTKN2 RTL3 RTN4IP1 RTN4RL1 RTTN RUMY1 RUMY2 RUMY3 RUMY4 RUNX3 RUVBL1 RUVBL2 S100A10 S100A2 S100A3 S100A4 S100A6 S1PR1 S1PR3 SAC3D1 SACK1D SACK1G SACS SAE1 SAMD3 SAPCD2 SASS6 SAXO3 SBNO2 SBSN SCARA3 SCFD2 SCG5 SCHIP1 SCML2 SCUBE3 SDC1 SDC4 SDF2L1 SDHA SEC13 SEC23B SECTM1 SELENBP1 SELENOI SELENOT SELPLG SEMA3A SEMA3D SEMA3F SEMA6B SEMA7A SERBP1 SERPINB10 SERPINB2 SERPINB6 SERPINB7 SERPIND1 SERTAD2 SERTAD4 SF3B3 SF3B4 SFN SFPQ SFRP1 SFRP4 SFXN1 SFXN2 SGO1 SGO2 SH2D2A SH2D4A SH2D5 SH3BGRL3 SH3BP1 SHANK2 SHB SHCBP1 SHCBP1L SHISAL1 SHROOM3 SIGLEC15 SIM2 SIPA1 SIPA1L3 SIVA1 SKA2 SKA3 SLAMF9 SLC14A1 SLC16A2 SLC17A9 SLC19A1 SLC1A2 SLC1A3 SLC20A2 SLC25A10 SLC25A13 SLC25A20 SLC25A22 SLC25A25 SLC25A32 SLC25A5 SLC2A14 SLC2A5 SLC35E4 SLC37A2 SLC38A5 SLC39A10 SLC43A2 SLC4A4 SLC4A8 SLC6A17 SLC6A6 SLC8A1 SLC9A7 SLCO2A1 SLFN11 SLFN13 SLIRP SLX9 SMAD3 SMAGP SMAP2 SMARCA4 SMC1A SMC2 SMC4 SMIM10 SMS SMTN SNAI1 SNCG SNRNP25 SNRPA SNRPA1 SNRPB SNRPC SNRPD1 SNRPE SNRPF SNRPG SNTG2 SNX5 SOCS2 SOCS3 SOCS5 SOD3 SORD SORL1 SP6 SPA17 SPAG5 SPC24 SPC25 SPDL1 SPEG SPHK1 SPIN4 SPOCD1 SPRED3 SPRN SPTB SRBD1 SRM SRPK1 SRRT SRSF1 SRSF2 SRSF7 SSRP1 SSTR1 SSX2IP ST8SIA2 STAB1 STAMBPL1 STAP2 STAR STARD5 STARD8 STAT4 STC1 STEAP1 STEAP2 STEAP4 STIL STING1 STIP1 STK26 STK32B STMN1 STRA6 STRIP2 STX11 STX1A STXBP2 SUB1 SULF1 SUSD3 SUV39H1 SUV39H2 SV2A SYNC SYNCRIP SYNJ2 SYTL2 TACC3 TAF1B TAGLN2 TANGO6 TBC1D1 TBC1D2 TBC1D4 TBL3 TBX3 TBX4 TBXA2R TCEAL7 TCERG1 TCF7 TCOF1 TCP1 TDP1 TEAD4 TECTB TEDC1 TEDC2 TELO2 TENM2 TENM3 TENT5C TEX29 TEX30 TFB2M TFPI2 TGFB3 TGFBI THAP10 THBD THOC3 THOP1 THSD4 THSD8 TICRR TIMELESS TIMM10 TIMM17A TINAGL1 TIPIN TJP2 TK1 TM4SF1 TM4SF19 TMED9 TMEM106A TMEM106C TMEM130 TMEM158 TMEM200A TMEM217 TMEM233 TMEM256 TMEM35A TMEM51 TMEM62 TMPO TMSB10 TMSB15A TMSB4X TMTC2 TNC TNFRSF11B TNFRSF12A TNFRSF13C TNFRSF6B TNFRSF9 TNIK TNIP3 TNNT1 TOE1 TOMM34 TOMM40 TOMM5 TONSL TOP2A TOPBP1 TOX TPI1 TPM3 TPPP3 TPRKB TPX2 TRA2B TRABD2A TRAF2 TRAF3 TRAF3IP2 TRAIP TRAP1 TRERF1 TRH TRHDE TRIB2 TRIM14 TRIM28 TRIM59 TRIM6 TRIP13 TRMT6 TROAP TRPC3 TRPC4 TRPM2 TRPV2 TSHZ2 TSLIG3A TSPAN13 TSR1 TTF2 TTK TTYH3 TUBA1A TUBA1B TUBA1C TUBA4A TUBB3 TUBB4B TUBB6 TUBG1 TYMS UAP1 UBASH3B UBE2C UBE2N UBE2S UBE2T UCHL3 UCHL5 UCP2 UGCG UGDH UHRF1 ULBP2 ULBP3 URB2 USP1 USP10 USP5 UTP20 UXS1 VAT1L VCAM1 VCL VCP VDAC1 VEPH1 VIM VRK1 VSNL1 WDHD1 WDR1 WDR4 WDR54 WDR62 WDR76 WDR77 WEE1 WNK4 WNT2 WNT7B WRAP53 WWC1 WWP2 XDH XRCC2 XRCC3 XRCC4 XRCC5 XRCC6 YWHAE YWHAQ YWHAZ ZC3H12A ZDHHC13 ZDHHC14 ZFP42 ZGRF1 ZNF215 ZNF281 ZNF367 ZNF423 ZNF492 ZNF587B ZNF593 ZNF695 ZNF697 ZNF724 ZNF726 ZNF730 ZNF732 ZNF93 ZP1 ZWILCH ZWINT ZYG11A
